Source: Rummagene, which extracts columns of genes from supplementary tables. Genes are given as human symbols even where the study used another organism, and not in the table's order.

Genes (31): AKR1C3 GSR CAT HMOX1 GSTM3 GSTA4 ATP7A PRDX3 AKR1C1 GCLC GSTM2 GSTA2 SRXN1 AKR1B1 ABCC3 PRDX4 GCLM GAPDH ABCC1 AKR1B10 PRDX2 IDH1 PRDX1 ME1 PGD NQO1 ALDH1A1 SOD2 ALDH3A1 ABCC2 ABCC5
Column: mmc1.docx-0-Gene

Paper: PMC12272921
